Paper: PMC12045986 (part 1 of 4)
Gene lists read by software from the paper's tables and supplementary files (Rummagene). Names were converted to human gene symbols, whatever the organism studied; row order is not kept.

Column: 12276_2025_1440_MOESM2_ESM.xlsx-Lipid_metabolic_process-Fig_1e_f_GO_0006629_Lipid_metabolic_process-related_genes_n_38
Genes (38): FABP5, IL1RN, TREM2, APOE, PLEK, ALOX15, IMPA2, UGT1A1, PDGFRA, GPX1, RDH10, SCNN1B, SAA1, MBOAT7, CSF1R, MBOAT2, CD19, C3, GSTP1, UGT1A9, SLC16A1, AOAH, PAFAH1B3, TBXAS1, PLA1A, SPP1, ADGRF1, SLC27A2, ABCA7, EDN2, PLA2G7, ALOX5AP, FGR, SGPP2, A4GALT, ALOX5, BAX, PDPN

Column: 12276_2025_1440_MOESM2_ESM.xlsx-ROS_metabolic_process-Fig_1e_f_GO_0072593_ROS_metabolic_process-related_genes_n_20
Genes (20): ALOX5, NOS2, ITGAM, DUOX1, GADD45A, NCF4, SLC5A3, NCF2, GPX1, CYBB, GSTP1, PLAU, CXCL1, TYROBP, ITGB2, IER3, CD177, LCN2, CYBA, PXDN

Column: 12276_2025_1440_MOESM2_ESM.xlsx-Inflammatory_response-Supplementary_Fig_2a_GO_0006954_Inflammatory_response-related_genes_n_81
Genes (81): CCR7, ECM1, NLRP2, NKG7, ADCY7, ITGB2, TNIP1, SAA2, HCK, CSF1R, ALOX15, AIF1, CD68, CHI3L1, IDO1, CCL24, IL20RB, CCR5, GPX2, ITGB6, HMOX1, CYBA, CCR3, SCNN1B, CD163, TYROBP, HAVCR2, FN1, TREM2, CYSLTR1, ADORA3, CCR2, APOE, C1QA, ADAM8, CXCR2, TRIM31, CST7, AOAH, S100A8, FPR1, PSTPIP1, SAA4, FCGR2B, SAA1, IL1RN, ALOX5, CCN4, CLEC10A, ITGAM, C5AR1, GSTP1, FCER1G, FPR3, CCL8, IER3, SLAMF8, CXCL13, TNC, LILRA5, CD300A, CCR1, ALOX5AP, NOS2, PLA2G7, TPSB2, C3, KCNJ8, IL10RA, KRT16, CYBB, GPSM3, CXCL1, BTK, C3AR1, PTAFR, THEMIS2, TIPE2, CCL20, GPX1, S100A9

Column: 12276_2025_1440_MOESM2_ESM.xlsx-Lipid_oxidation-Fig_3c_GO_0034440_Lipid_oxidation-related_genes_n_127
Genes (113): DGAT1, ABCB11, ALOX15, LEP, IVD, SLC27A2, ACADM, C1QTNF9, PEX13, ABCD1, ADH7, CRAT, SIRT4, HSD17B4, AUH, ACADL, GCDH, CPT2, ACOX2, APOD, ADH5, ACSBG2, PLIN5, PRKAA1, HACL2, SAMD1, IRS2, BDH2, FABP3, PPARGC1A, FMO4, IRS1, TYSND1, PPARA, ACAA2, CNR1, HAO2, PDK4, MTLN, CPT1A, OBP2A, ECI2, ACACB, FABP1, ACAT2, ACADVL, C1QTNF2, APPL2, SOX9, ACAT1, FMO2, CROT, DECR1, ADIPOQ, HADHA, ECHS1, PEX5, EHHADH, HSD17B10, ETFBKMT, KLHL25, ALOXE3, NR4A3, ETFDH, AKT2, FMO1, MTOR, ADIPOR1, PPARD, AKT1, LONP2, ADH4, PEX7, MFSD2A, PEX2, ETFB, ETFA, HACL1, DGAT2, ALOX12, ALOX12B, ACSL5, ABCD2, ACOX1, ALDH1L2, ACADS, PPARG, HAO1, TWIST1, POR, DBI, PLA2G7, SESN2, NUCB2, SLC25A17, HADH, SCP2, ACAD11, ECHDC2, ABCD4, MAPK14, CYGB, ACOX3, ECHDC1, MLYCD, ALOX5, ACAD10, ADIPOR2, ABCD3, ECI1, PHYH, HADHB, ACOXL

Column: 12276_2025_1440_MOESM3_ESM.xlsx-Epithelial_cell-gene
Genes (1234): GAREM1, BAG3, UBTD2, BAG1, HDAC2, UBAC1, RHPN2, PGAP1, FGGY, CMTM4, HMGB3, SAMD12, ATP1B1, CXCL17, PPP4R1, SGSM3, TANC2, NFIC, ITGB8, RNF152, GPRC5C, PDXK, MT-ND5, KIF13A, HSPB1, RHOC, SH3PXD2A, CDC42EP5, C6orf132, SGPP2, DOCK1, CADPS2, NUCKS1, RPL36, CDIN1, FOXA1, B3GALNT2, CLDN4, ECHS1, IL33, LIMCH1, PARVA, B4GALNT3, AFDN, CES1, JPT2, MAGI1, WFDC2, CTNND1, HSBP1L1, NR6A1, USP28, EPHA2, RCN2, RBP1, FAAH2, MTUS1, ENAH, TST, ZFHX3, BAIAP2, ADGRG1, NME2, RFX2, CAPN13, DGKH, ZCRB1, SYTL1, SAA1, DMAC1, HDLBP, TACSTD2, PLXNB1, CLTA, MGST1, DSG2, LAMA3, IFI27, TSGA10, REEP3, NTRK2, DENND2B, NDUFB4, SOX2, CD46, VCP, AVPI1, TNFSF10, SPATS2L, SLK, FRAS1, IFT74, PPP2CB, S100A14, NECTIN1, RBM47, PLEKHG7, S100A13, RAI1, TSTD1, ECE1, NTN4, SPAG1, SLC37A1, CFH, SCD5, SCPEP1, ERBB4, SORBS2, ZNF428, FAM135A, TBC1D2, NDUFV2, MIMS2, GALNT7, PATJ, IK, EPB41L1, NDFIP2, TSC22D1, RIC3, SLC25A3, KCNK1, CD9, RBMS2, SLC35A3, WDPCP, CLMN, CTTN, GPI, NPAS2, SGK1, TRIP6, SPAG16, CHST9, ACOX1, AUTS2, UGDH, ITGA3, SUN1, PLCB4, ANKRD6, TOM1L1, EXPH5, UTP20, NOS2, MT1E, AKR1A1, SNRPF, MT-ATP6, LNX1, RBMS3, ELOB, SOX5, MPV17L, FZD6, GAPDH, RSPH3, BPIFB1, PAPSS1, MT-CO2, NAA20, SNCA, FKBP9, H3-3A, SLC20A2, ANKRD26, LMCD1, TSPAN6, SRGAP1, CIB1, TALDO1, KIAA1217, ATP8B1, CHL1, ATP6V1G1, PRKAA2, CARMIL1, SELENOH, ABO, NHERF1, NR3C2, DLG1, HSP90AA1, PRKCI, NHSL1, GCLC, APP, HINT1, TSHZ2, NWD1, TKT, COX5B, RACK1, ALDH1A1, CCSER1, AGAP1, SLC26A2, SEMA3C, MUC16, IFT81, LAMA5, CD55, FLNB, RAC1, GTF2H5, MUC20, PTPRU, ADH7, IFT54, CAMSAP2, RALGPS1, ABCA5, WARS1, ST14, BAIAP2L1, LRRC8A, MSI2, CYB5A, PRSS23, LRP11, RAB4A, LRP5, DST, RNF43, DUSP23, WDR45B, SLC12A2, PPP1R12B, CCDC146, OCIAD2, GNA11, KRT18, TPGS2, TPST1, VGLL4, MYO1E, LTBP4, IRX3, TMEM205, QSER1, NPTN, GPX4, ALDH3A2, SPRED2, PPM1H, ENO1, PARD3, SLC25A29, RHBDL2, VAMP8, CDC14B, SEMA4B, F3, ZBTB44, NDUFB2, PDLIM5, NAALADL2, IL18, BHLHE40, PRDX2, ARHGEF28, SELENBP1, SCCPDH, SLC25A5, TPI1, LSAMP, NGRN, RPL8, ASAP2, DRC8, TMPRSS4, ADH1C, ARL4A, SLC15A2, PGM2L1, CSTB, EPB41L4A, ST6GALNAC1, LRIG1, PPP1R13B, UGT2A1, ZFYVE21, PCLO, NFE2L1, ANXA4, GOLGA8A, PSMA2, TSPAN13, KIF21A, GABRP, SH3YL1, VTCN1, MRPL40, DPP10, DYNLT1, ATP5MK, HS6ST1, MIPOL1, ABCG1, MT1X, COQ4, IMPDH2, ZC2HC1A, ANK3, EYA1, NIPSNAP2, GRIP1, GCNT1, F11R, PTHLH, ATP2A2, CDC42BPB, CLDN10, TSPAN1, RERG, OSBPL10, TCEAL9, EFNA5, PARK7, PEBP1, PRDX6, NDUFA2, SNX7, POLR2I, PSMA4, SSBP2, GPRC5A, FERMT2, YAP1, CCND1, DPY30, PTPN14, MAL2, PSMC5, MT-ND2, ARLN, TACC2, NDUFC1, TAX1BP3, MMP10, RAB40C, TP63, TJP1, SEMA5A, METRN, CD63, TRIOBP, CHPT1, ADAM9, ATP5F1C, TRIM29, A4GALT, PPIA, PLEKHH1, DUOX1, AQP3, PSENEN, DSTN, UPF1, NFAT5, DTX2, EPCAM, SMURF1, GSTP1, NDUFA11, KLF10, SPATA6, GOLGB1, RAB3IP, EDARADD, EZR, TMEM14C, GOLPH3L, RPL10A, ARL4D, C3, DMRTA2, AAMDC, STEAP2, MPST, DPYSL3, SFN, ADGRV1, ANXA1, TMT1A, UQCC5, NFIA, BMPR1B, RAPGEF5, UQCRC1, FMO2, TLE5, STOML2, SEMA3F, SHB, ZNF703, ESRRG, SLC4A4, NBEA, CYSTM1, BPIFA1, ANKUB1, MT-CYB, IFT38, GCNT2, ATP5PO, TMEM54, PPP2R3A, FAM162A, SORD, MRPL51, HECTD1, SH3BP4, SCNN1A, SESTD1, SLC44A4, CLDN7, PDLIM1, MAPK10, RNF217, CNKSR3, TPBG, EVI5, DUOXA1, CSTPP1, PSMB5, CACNB4, SDK1, IGFBP5, CKAP4, PHLPP1, ME3, CSTA, MRPS26, MT-ND4, KHDRBS2, MT2A, CASZ1, PER3, CDCP1, PTK7, DLG2, GRTP1, REV1, RAB11FIP1, ALDH7A1, PTPN13, SRGAP3, UQCC2, EXT1, BCAM, RUFY3, GALNT18, NACA, NDUFA8, TUSC3, DMKN, FGFR3, GPD2, NT5DC1, SLC7A1, ATP7B, TUBA1C, TENT5A, NHSL3, ASPH, LGALS3, NDUFA1, ATP5F1B, AK3, OPHN1, MYO5B, FARP1, CDK5RAP2, LMO7, MT-CO1, MYO5C, MRPS31, TSPO, BSCL2, STARD10, TJP2, ERH, WEE1, GNAI1, WDR49, IGF1R, NDUFS4, KITLG, EPB41L5, RIN2, ELF3, RASAL2, ANOS1, NEBL, KREMEN1, MDK, TEAD1, UBE2H, MT-ND1, JUN, DENND2C, PCSK6, DMD, PLA2R1, CLSTN1, MT-ND3, TENM4, PDZD2, CYC1, KANK1, PLD1, DHCR24, RIMKLB, PRICKLE2, TXN, GDE1, FHL2, GCLM, ZNRF3, RPS4X, S100A2, FMNL2, TMEM134, FKBP4, LMNA, AHCYL1, CCDC186, PLOD2, H2AZ1, NEDD4L, IGFBP3, CROT, LYPD6B, PTN, IMMP2L, PLEKHA7, SIX3, CHD3, CDK2AP1, PSMB1, COMT, EMP2, RDH10, TMC4, NTN1, CSNK1E, UHMK1, CDH26, PRXL2A, MAP7, PTMA, EIF4A2, MAST4, GLTP, KLHL29, SOBP, PPL, GCHFR, CASP7, BCL11A, POMP, ATOX1, NRG1, MYO10, BOLA3, FAT2, CTTNBP2NL, NEO1, SELENOW, UQCRH, MAP4K3, ID1, SLC5A8, EEF2K, PSMB7, TNS1, YBX3, SF3B6, ZNF462, ALOX15, PFN2, MACROD2, IFT25, NFE2L2, LNX2, RIOK3, LAPTM4B, SMIM15, CHCHD10, IGFBP2, SPINT2, KRT7, FRK, KLF5, TBC1D8, SLC31A1, BTF3, SYBU, EBPL, LIMA1, ABCA13, PLS3, TMED2, COX7A2, TTC12, DYNLL1, RDX, DDI2, MEIS2, ZBTB7C, PKM, STON2, ETV6, NDRG2, TTC6, SIX1, ARHGAP21, ARL3, NFIB, HMGA1, PPA1, CPNE3, CFAP44, MAOA, ATP5MJ, SMYD2, PLXNB2, GNE, RANBP17, BZW2, WASL, NFIX, FBXL7, SLC6A6, NR2F6, CHMP2A, IER3, EHF, TPD52L1, TANC1, ANKRD37, STK39, LGR4, ITGA2, TMED3, USP31, GTF2A2, DBI, MID1, PKP3, DNPH1, BACE2, ERBB2, AK2, TOMM20, CMTM8, OTUD7B, SERPINB4, TMEM141, PER2, TRAF4, KDM5B, AGR2, EI24, ESRRA, USP54, KRT19, NUCLEOLIN, CDS1, CAPS, MYO1D, ACTG1, SPSB1, FRMD4B, POSTN, CTNNAL1, GPHN, UFC1, MXRA7, PROSER2, IGF2BP2, S100A11, CP, NDUFC2, GNG5, SLPI, PRSS22, PRDX3, SNX3, PRDX1, ARG2, CX3CL1, RASSF8, AURKAIP1, TRIM2, CD151, SUMO2, S100A16, FOSB, ACADVL, SMIM22, CTSD, ARHGAP42, EPS8, ECI1, EEF1A1, PTPRF, SMS, PLPP2, TUBA1A, CMAS, KDSR, KAZN, SNRPE, AOPEP, PTS, CD2AP, LARGE1, ZMYM4, RASSF9, EBNA1BP2, BEX3, OXR1, MYH14, MICALL2, LMO4, MPZL2, PPIC, ZNF608, FBXO32, S100A6, RFX3, ADIRF, CIRBP, RHOB, REXO2, CAPN1, MDH2, VCL, ARFGEF3, ULK4, STK24, KRT17, DYNC1LI2, SERBP1, LGALS3BP, NCOA4, WIPI1, CDC42BPA, LRP6, JAG1, DPH6, CTBP2, GPC1, LRIG3, ASRGL1, L3MBTL4, PPFIBP1, FAM114A1, CHCHD2, TCF7L1, HSPA8, RPL7A, MUC4, SMIM19, CD24, MT-ND6, PTPRK, CD81, ANKRD36C, NDRG1, SCOC, ABCD3, CD82, SLC6A8, FAM107A, FXYD3, NHERF2, TFCP2L1, SOCS6, CTNNA1, ATP5F1A, KCTD1, MYOF, CHMP5, FGFR2, APOL1, EFNA1, ERBB3, NDUFB1, KRT23, TUBB4B, TRPV4, ADI1, SHROOM3, MGST3, ADAM28, PLK2, PPP1R13L, RERE, PAWR, EYA2, PCYOX1, ARHGAP23, PLEKHA1, TMTC3, JUP, C19orf33, PITX1, WDR27, PIM3, CTDSPL, RRAS2, TCF4, TM9SF3, FAM107B, CYP2S1, RIPK4, EEF2, TLE1, SH3PXD2B, B3GNT5, B4GALT4, ACTN4, XPR1, ADCY9, CMYA5, HMGN3, VPS35, PCSK5, SLC6A14, TSPAN3, KRT10, GULP1, ANXA3, NIBAN2, CXADR, DCBLD2, PLEKHS1, ARPC1A, KRTCAP3, SH3RF2, KRT15, UAP1, RPL15, PDGFC, SAP18, NDUFB10, CSDE1, EGLN3, TFF3, SLC35F5, LRRC23, SGMS2, SECISBP2L, CUEDC1, CELSR1, CDC42EP4, MRPL14, USP53, RALGAPA2, MACROD1, POR, NR2F2, AHCYL2, BEX4, CD59, DOCK7, NUPR1, LRRN1, GGT7, MTSS1, GCSH, CLDN1, ASS1, RARRES1, GOLM1, FAM174A, WASF2, FAM3C, TXNDC17, ERRFI1, GLUL, RPL29, HOOK1, CKB, RAB13, TOB1, WWC1, DDR1, ARL1, ECHDC2, MT-CO3, FOXP2, MNAT1, TAX1BP1, CPLANE1, HDGF, GLIS3, CEBPD, CCDC25, PTGFRN, SASH1, SMAD5, CLIC6, TRIM8, SINHCAF, ELAPOR1, SET, FHIT, STOX2, KRT8, HSPA1A, PTPRZ1, ATF3, BST2, ARHGAP24, HS3ST1, MCU, ABHD17C, LTBR, MAGEF1, SPINT1, MAP3K13, RNF145, CFB, H6PD, CTNNBIP1, IFITM3, SEPTIN10, ALCAM, TFDP2, SLC25A36, PRRG4, KLF4, TRAK1, IRF6, PSMB6, GXYLT2, ATP9A, CISD1, AKR1C3, GTF2IRD1, USP46, RCN1, ADH5, PKP2, SHTN1, PGRMC1, SH3D19, OTX1, LAMB3, RAB25, DIP2C, TCF7L2, TOX3, CAV2, TEAD3, TLE2, KRT5, NIPAL2, CFAP36, TMEM123, DYNC2I1, SLC22A23, BMPR1A, ABCC5, LCN2, IQCK, EIF4G2, TNS4, CRACDL, GSR, DSP, UBA6, VMO1, MLF2, MCC, ALDH3A1, MIF, PCDH7, GLI3, NUCB2, KANSL1L, PIK3R3, ANXA7, PSMB4, NUP50, HSBP1, PLAC8, RPS24, NCKAP1, TNFRSF21, S100A10, LDLR, PRKD1, OAT, RPL7, ZDHHC13, NHS, NECTIN2, GTF2I, OVOL2, CLU, ZG16B, PLS1, RBFOX2, PTK2, UNC5B, RPLP0, MEIS1, ZNF326, MX1, LPAR1, SERPINB6, COL4A5, RGS12, RCBTB1, PTPN3, ENOSF1, SH3RF1, ARHGAP32, GSN, TMTC2, BCL6, ZKSCAN1, LDHA, STAP2, SDC1, VDAC2, GNG12, HES1, IFT43, MECOM, SMAD1, IFT172, TMEM59, CBR1, ALDH2, HRAS, RIMS1, CORO2A, TWF1, HK1, PPDPF, XBP1, ITPKC, DYNC2H1, ITGA6, ATP5PF, FAM13A, BLVRB, TBC1D9, PFKP, NOL3, GIPC1, BLCAP, CDH1, PLEKHA5, LYZ, MGLL, EPAS1, CANX, PTGR1, DLG5, PLXNA2, TIMM13, SDC4, PHYHD1, OSMR, CDH3, ARSD, TMEM238, ANXA2, HEBP2, CYP4B1, JDP2, BICDL2, PRDX5, IMPA2, NDUFA13, IFFO2, TMC5, HOMER2, PNKD, EGR1, RPL3, SMAD3, KLF3, ETS2, RAI14, MYO6, EIF4G1, THRB, MDH1, MUC1, PCBD1, PKP4, SLC25A25, SOX4, GNAL, NDUFS6, WLS, EPS8L2, PBX1, EYA4, GRHL2, GOLGA4, CHP1, EPHX1, GPT2, ROGDI, ANKRD65, YWHAE, PTMS, DDX1, SLC27A2, COA3, KIAA1671, EEF1G, TSHZ3, GOLM2, SRP14, SERPINB3, STRBP, PERP, EVA1C, MAGI3, RABGAP1, CNOT12, ESRP1, ANTXR1, MET, CERS6, LLGL2, HSP90AB1, MAGED2, NXN, MGST2, NRXN3, ISG15, SYPL1, AQP5, COX6B1, BCR, CYB561, CNN3, PPM1L, CPEB3, STIM2, SOD1, GMDS, ITGB4, ZNF516, DCXR, DHX32, APLP2, SAT1, DLG3, RASSF6, NAV2, DAAM1, PSD3, RND3, CLINT1, NDUFS5, SLC25A4, ATP1A1, MARK1, JPT1, FHIP1A, PALLD, CCDC125, SLC2A1, SQSTM1, FDFT1, H2AJ, SERPINF1, PLCE1, SMIM14, FABP5, EPN2, EGFR, TRIM24, HSPH1, SERINC2, ARHGEF11, GK5, ADARB2, COX6A1, ISOC2, HSD17B2, ARHGAP5, URB1, ITPRID2, ACACA, LRRC8D, STXBP6, RAD9A, DTNB, SSB, NUDT14, H1-0, ATP5MF, CAST, WWTR1, SHISA5, ARHGEF12, NET1, RBBP8, DHRS3, ZSWIM6, IKZF2, UST, RPL12, PAK1, ATP2C2, RPL13A, CFAP298, LSR, CACHD1, SLC1A5, LY6E, PARD3B, MRTFB, TNC, FNBP1L, NBEAL1, RARB, PIGR, PTPRS, STING1

Column: 12276_2025_1440_MOESM3_ESM.xlsx-Myeloid_cell-gene
Genes (1339): SOAT1, LMO2, RNF149, COP1, NFE2L2, THBD, S100A9, JUNB, BASP1, GNA13, PPP1CB, MT-ND2, THEMIS2, PACSIN2, CYBB, MBP, CCDC200, SBNO2, USP4, DNM2, BCL2A1, SAT1, HSPA1A, HIPK3, PTPN6, ACTR3, PPP1R18, MEF2C, TIAM1, MTHFS, NPL, SNX5, KCTD12, CBL, SUSD6, GPR137B, NAIP, PLAUR, MYO1F, CCR1, CDK19, SUMO3, KCNJ15, AIF1, UNC93B1, KIF1B, TALDO1, LAPTM5, TFRC, TEX14, SNX29, STK38L, EEPD1, ATP6V1E1, LASP1, CFD, AP2S1, CSTB, CAPZB, FOS, GLIPR2, CYRIB, TMBIM4, PTPN18, JARID2, PDE4B, DPYSL2, HSD17B11, NRDC, GPX4, DBI, YBX1, IL13RA1, CHMP2A, RCOR1, ITGAM, FMNL1, RNASE1, PREX1, ZFP36L1, RGS2, CREBL2, LAIR1, TWF2, TRPS1, IL1R2, C6orf62, LMNB1, ZNF438, NPC2, WBP1L, F13A1, PTTG1IP, ADAM9, TMEM176A, CPEB4, CFLAR, PSEN1, MAPK6, NLRP3, GLT1D1, RALB, SRGAP2, PARVB, CPQ, C1QC, KCNK6, PSD3, ETF1, EXT1, JAML, NUMB, ACOT9, RNF19B, YWHAG, RNF24, HNRNPA3, LY96, TBC1D8, ANTXR2, MAFF, SQSTM1, FYB1, CEBPA, CNPY3, ZFAND5, PFKFB3, TMEM154, SLC15A3, ACER3, VSIG4, SIPA1L1, ST3GAL1, FCGR2A, PGK1, BCL3, TNFRSF1A, NFKB2, MAML3, TBC1D22A, SAMSN1, LYL1, NDUFB1, CLEC4A, DOCK11, MTPN, MTMR6, SYNGR2, TRA2B, TGOLN2, YWHAH, DNAJA1, VMP1, ARHGAP10, AREG, TYROBP, IL10RB, CALM2, OGFRL1, MITF, TSPAN4, SPAG9, USP32, PTPRJ, LAPTM4A, ATP6V1F, SLC39A8, CD93, APAF1, ATP6V0E1, ACTB, LAMTOR4, VAV3, WASHC4, FUOM, CREG1, MSRA, NDEL1, MAPKAPK2, C1orf162, ATP6AP2, FMNL2, CXCL16, FUCA1, MB21D2, ICAM1, TRIB1, RRP12, RBM47, PRKCA, PTPN1, BRI3, DNAJC5, RIPK2, OTULINL, XYLT1, IRAK3, RRAGC, SSH2, ARHGAP26, LAMTOR1, ATP6V1D, TOM1, SNX2, ZNFX1, CSGALNACT2, SGK1, LILRB2, IFI30, RANBP2, DHX34, NOP10, FOSB, CD55, NFKBIZ, MAPK14, MARCHF1, HAPSTR1, SPI1, TRAK1, ANXA11, NFAM1, CMKLR1, PARP9, RHOQ, GPR183, RAC1, MBOAT7, BLOC1S6, SIAH1, ACTN1, RAB11FIP1, BRAF, TMEM164, IQGAP1, CMTM6, SH3TC1, RHOB, TNFRSF1B, ARPC5, CHKA, DOCK8, BAZ1A, PPP4R3A, KIFC3, SPTLC2, LACTB, DDAH2, TPI1, MOB1B, RYBP, ZFC3H1, HPS5, SOS2, HMOX1, USF2, COTL1, TKT, ARHGAP27, IL10RA, AP2M1, VAMP5, LBR, PBX3, WDR26, B4GALT5, MXD1, FAM53C, PPCDC, CCNY, DBNL, GSTO1, MYL6, ADAP2, MAP3K3, LGMN, ARPC2, EVI2A, CDC42SE1, TMCC3, WARS1, LIPA, SP110, CSTA, XRCC4, ADAM17, CRTAP, PRCP, CSF2RA, SERPINB6, SERPINA1, RNF181, RAB32, SLC7A7, ARHGEF2, PMP22, LAMTOR2, NAGK, MYD88, PSMB3, LATS2, FOSL2, CYBA, ANP32A, SLC39A11, PHACTR1, KIAA0232, PAG1, SIRPA, CUX1, TNRC18, CSNK1A1, BACH1, GRK2, PHF21A, CSRNP1, LPGAT1, APLP2, MCL1, PRKAG2, ARHGAP18, PLEK, SGK3, UBE2W, CCSER1, ATP1B3, GRINA, UBAC2, NOTCH2, HBEGF, IDH1, HLA-DQA2, EFHD2, PPP1R15B, TUT7, TAMALIN, PLB1, MIDN, IGF2R, METRNL, ETS2, FKBP5, VCPIP1, ZNF516, STAT1, SH3BGRL3, TCIRG1, LIMK2, YBX3, KLHL2, SLC25A19, PPP1R9B, XPO6, ZNF331, LAMP2, GNPDA1, AHR, EVI5, SPRED1, S100A11, HLA-B, ELL2, B3GNT5, FLOT1, LTA4H, ZEB2, LAT2, VCAN, MFSD12, PHF20L1, IRS2, FER, PFN1, TECPR2, IFRD1, UQCR11, PAK1, SMS, MEGF9, P2RY13, STK3, SNX8, RAB31, E2F3, KDM6B, LPXN, CHMP4B, CTSC, HLA-DOA, GAB2, GPR34, ACTR2, IFNGR2, ZSWIM6, PNRC1, WASF2, VPS8, ZNF106, TNFAIP3, DOCK4, MYADM, CD86, ELL, FBXL5, BTAF1, IER3, PPT1, CFL1, RARA, PTBP3, FKBP1A, P4HA1, LDLRAD4, CD83, CD4, PPIF, IFITM3, AGO4, CTSL, RBPJ, SPINT2, PEPD, RNASET2, ADPGK, MNDA, MPP1, CLEC7A, ATF3, ARRB2, CD300A, PPP4C, TPK1, VMA21, STX7, CSF2RB, TPM3, GNAQ, HIVEP2, SLC49A4, DOK3, IL1RAP, AKR1B1, RNF141, IGSF6, DENND3, CERS6, ELF1, COPA, SLC12A6, AGTRAP, NSMAF, NCOR2, CR1, PPM1L, TNFRSF10B, RCBTB2, UBE2E2, WWP2, FBP1, CEBPD, GCA, GTPBP1, DICER1, C5AR1, RASSF2, ATG16L2, IL1B, MAPRE1, ITPRIPL2, UBE2R2, CHD1, ELF2, STAT3, TPM4, PRKCD, ARSB, OAZ1, FRMD4A, CYFIP1, JMJD1C, LCP2, FTL, RELT, PCBP1, FCHSD2, CHSY1, BMP2K, MOB3B, PAK2, GNA15, RHOT1, ACSL4, ACP5, ATOX1, RHBDF2, WIPF1, HLA-DPB1, SPOPL, HCLS1, SERPINB9, SLC25A13, FMN1, CAP1, LCP1, SNX9, WAS, OLR1, NCEH1, AFTPH, ASAH1, SLCO2B1, ZYX, IMPDH1, PTGS2, RFX2, TET2, EMILIN2, ZNF385A, NUDT16, SFT2D1, DCTN4, VAV1, PDE4A, TRPM2, CASS4, EIF4G3, TMEM123, NCOA4, KDM2A, DNAJB6, SRGN, UBXN2B, S100A4, DDX60L, GDI2, CTSH, CHST15, TP53BP2, NINJ1, ARHGEF6, NFIL3, SLC9A9, PTAFR, GNA12, SLC31A2, TMSB10, GNB2, MEF2A, CACUL1, CCDC88A, JPT1, FNIP2, MAFB, ITPRIP, ADGRE2, HLA-DQA1, LPCAT2, KLF6, FOXO3, ACSL3, NADK, RNF135, SYK, QKI, CAPZA1, TSC22D2, GPSM3, SLC11A2, DENND1A, CLEC10A, CYTH4, FNIP1, SNX27, CCNH, MAF, RAB20, GCH1, GABARAP, RGS18, GBP1, TNFAIP2, PHC2, SLC2A3, DDX21, HNRNPA2B1, GSAP, ARF4, SCLT1, HSPA6, ATP6V0A1, GAA, HLA-DRA, PGD, JAK2, EHBP1L1, CAPG, FCGRT, ENO1, FGD4, CD163, CTSS, AP1S2, RIN3, DDX3Y, GLUL, GNS, NFKB1, CTSZ, TMEM106A, DUSP1, NRIP1, MACROH2A1, CPD, RAB21, CST3, SKIL, STAB1, NEK6, TET3, GK, CLN8, SEC14L1, TPCN1, EGR1, SH3BP5, VPS9D1, B4GALT1, SHOC2, S100A8, NR4A2, RNF130, CD302, GLA, TMEM70, ITPR2, VSIR, AGAP3, LAMP1, SNAP23, STARD13, CSNK1D, PRNP, CDKN1A, KDM4B, ATP11A, HOOK3, EIF4A1, DOCK2, PLIN3, AGTPBP1, PLEKHB2, LHFPL2, SERP1, ABR, PER1, KYNU, STK17B, IPMK, SLC16A3, LILRB4, INSIG1, PRR13, CTSD, RGS19, LITAF, IGFLR1, SLC9A8, IGF1R, ACSL1, SYAP1, PYGL, ATP2B1, KLF10, MAP3K1, EHD1, MCTP2, HEXB, TSEN34, BCAT1, ARHGAP15, REL, FABP5, PHF20, PLPP1, MKNK1, AGPAT4, ATF6, ATG3, DAZAP2, IDI1, AZI2, SPDYA, OSBPL11, PIK3CB, ADIPOR1, PLTP, TLN1, SORL1, PRELID1, FAM20A, MS4A4E, IL6R, RNH1, SPECC1, SELENOP, GM2A, LYZ, MX2, OSBPL1A, RREB1, UBE2D1, SKAP2, GNAI2, CCL3, LPP, AGFG1, FPR3, ATG7, CXCL8, OXSR1, CEP170, SCIMP, DENND10, PXK, CTBP2, SLC15A4, GPAT4, KLF4, FAM120A, PPP3R1, NUP98, SLC71A2, SEMA4A, HRH2, PABPC1, RAB5A, JDP2, ARHGEF10L, MANBA, SNX3, VAMP8, ARPC1B, VIM, PARVG, EP300, PLEKHO1, CIITA, DNMBP, PRKAR1A, CPNE8, MOB1A, WDFY3, DOCK5, ALOX5, PELI2, TGFBI, PLCB2, LRP1, THBS1, TLR2, YTHDF3, NT5C2, TBXAS1, TNS3, PLEKHM2, PIAS1, CD44, SAMHD1, MTSS1, MAP3K20, ITM2B, LRRC25, TLR4, TNFSF13, SRPK1, EPB41L2, BTG2, SCAF11, PID1, PAPSS2, PELI1, ARL8B, PRMT9, TFDP1, OAZ2, BANP, PLEKHO2, RLF, HLA-DMA, DAB2, AMPD3, TMEM167A, XRN2, IRF2BP2, ROCK1, ALOX5AP, SBF2, FCN1, ITGB2, RTN3, UBE2F, AQP9, FRMD4B, FOLR2, ATP6V1B2, DRAM2, SLAMF8, C3AR1, ATP13A3, ANXA5, TPD52L2, TMBIM6, ST3GAL2, SMAP2, AZIN1, MSR1, DUSP6, SIGLEC9, EIF4EBP1, LIMS1, RGS10, DOK2, KPNA4, RGL1, DMXL2, NFKBID, SOD2, WTAP, WDR1, ABCA1, TIMP1, NICOL1, ZNF804A, FTH1, RELB, DISC1, HNMT, ANPEP, ARPC3, STX3, CPM, FLOT2, PYCARD, TUBA1B, SLA, OSBPL8, SYNJ1, GRB2, PLAGL1, STX4, MPEG1, LRRFIP1, PIK3AP1, ATP6V0C, LILRB1, RB1, MAP2K3, FCGR2B, UBE2B, RUBCNL, ACAP2, NAGA, SH3BP2, C1QA, AP1B1, PLD3, UVRAG, HNRNPC, TNFSF13B, ARID3A, KLF7, PRKCB, RAP2B, TAGLN2, SH3KBP1, MS4A7, TANK, NCF2, HIF1A, PPARD, ALDH2, RPS6KA1, FRY, STX6, TRIM38, CD58, CALHM6, SQOR, CTSB, POR, BLVRB, CD74, ATF5, STX11, IER5, GNAI3, LRMDA, QSOX1, ZFHX3, RAB1A, PDXK, ADCY7, RAB8B, CELF2, BCKDK, HLA-DQB1, WDR45B, FGL2, USP15, RAB7A, SIK3, ATP6V1G1, BTK, HLA-E, SESTD1, ZFYVE16, ETV6, OSTF1, CRK, ATP6AP1, EIF4A3, RILPL2, ITGAX, LDLRAD3, GNG5, CYRIA, STK10, ABHD5, IL18, CHST11, NRBF2, BHLHE40, MERTK, G0S2, LRRK2, ALPK1, PICALM, CAB39, LAP3, IFI16, HPCAL1, VDR, ITPK1, TBC1D1, NAMPT, ABL2, CASP1, MSL1, PJA2, DENND5A, TPP1, CHMP1B, ERI1, MYO5A, AKAP13, ITSN1, GALC, TTYH3, SUPT4H1, EEIG2, BLVRA, EMP3, DUSP3, CEBPB, ZNF267, RIN2, SERINC1, NAF1, RTN4, MS4A6A, IQSEC1, TUBB, IRF8, ANKS1A, MAP1LC3B, BIRC3, FPR1, PARP14, SUSD1, CDC42, CARD16, ATP8B4, HIVEP1, TFEC, PLEKHG2, PLSCR1, SNX24, MED13L, PTPN2, HCK, TMEM170B, DHRSX, CNDP2, SLC11A1, PGLS, COLGALT1, CHP1, CANX, SLCO3A1, NCF4, CSGALNACT1, FURIN, UBE2D3, ST6GALNAC3, RAPGEF1, FCGR1A, HNRNPH2, NBN, MS4A4A, LY86, ZMIZ1, PTEN, APBB1IP, CTSA, MTMR10, ARL5B, MAN2B1, BNIP2, PIK3R5, FLVCR2, SLC25A5, LYN, NCKAP1L, RAP1A, ABHD2, SOCS3, LGALS1, HLA-DMB, HLA-DPA1, NUFIP2, RNF13, ARPC4, CALM3, SECTM1, RXRA, N4BP1, LGALS9, GRN, VASP, SLC45A4, CD84, PPP1R15A, MRC1, SDCBP, SERPINB1, BLTP3B, ASPH, TBL1X, NFKBIA, HAVCR2, ARF3, USP36, AKIRIN2, USP9X, TLR1, RHOA, PILRA, R3HDM4, ATP6V0D1, FGD2, GBE1, C9orf72, YWHAB, TENT5A, C1QB, TLE4, MAPK1, MAT2A, SLC25A37, LPCAT1, H3-3B, CCL4L2, CAMK1D, STXBP2, MARCHF2, AFF1, TMEM127, CKLF, GAS7, YME1L1, UBAP1, TMEM165, TIMP2, CSF1R, RAPGEF2, SNX6, NR4A3, EVI2B, WDFY2, DSE, DRAM1, TRIM25, ARIH1, SRGAP2B, TYMP, NUP58, UPP1, PGS1, CREM, ATP6V1A, NABP1, CYTIP, EPB41L3, KDM7A, RNASEK, NIBAN1, ZNF710, CD63, ERGIC1, TMEM176B, FCER1G, CD68, CLTC, AP1G1, GADD45B, MAP3K8, DAPK1, BID, STK40, SLC8A1, FGR, ATP6V0B, GPCPD1, GTF2B, TMEM71, ARL8A, GPNMB, CLTA, FNDC3B, UCP2, FKBP15, GBP2, MYO9B, MTMR3, TREM1, HSD17B4, ARLN, BCL6, PTGS1, MAP2K1, CD14, RAB5C, IL4R, RTF2, HOOK2, PSTPIP2, TSPO, CPEB2, TRAPPC5, RIT1, LRRK1, AGO2, PSAP, FBXO34, TUBA1A, GLIPR1, FAM91A1, SULF2, CIAO2A, CREB5, KCNQ1, DDX3X, RASSF5, ZFAND3, FES, PLK3, TMCC1, PPM1F, SLC66A2, KCTD20, ARF1, CSF3R, GPR65, ST8SIA4, NUP214, PLXNC1, GNB4, UBAP2L, PNPLA8, MTHFD2, FBXO11, PTPRC, SLC43A2, MGAT1, NMI, ENSA, RNPEP, CSNK2B, MICAL2, CCNL1, WDFY4, RNF144B, GMFG, ASAP1, PEA15, GPR132, MAPKAPK3, PITPNA, ATP5F1E, ARHGDIA, SLC36A4, KMT2C, SH3BGRL, AP2A2, GLRX, CLEC4E, SHKBP1, HNRNPU, RP2, RALA, RHOG, CD53, NAPA, NSMCE1, TBC1D14, RIPOR2, TMEM51, PLBD1, SRA1, ZFP36, FIG4, DPYD, SHTN1, KIAA0930, CORO1C, ENTPD1, RASSF3, RAP1GAP2, SCO2, SMCO4, RTN1, CYB5R4, ARRB1, UBASH3B, JOSD1, TMSB4X, LYST, HSBP1, MIS18BP1, ENPP2, ELMO1, IFITM2, RNASE6, NIN, SGPL1, CAPZA2, IRAG2, POMP, IFIH1, CTBS, FCGR3A, APOC1, RASGEF1B, IFNGR1, CREBRF, DIP2B, FCHO2, MAP3K2, CAT, MAN1A1, ETV3, VAPA, GABARAPL1, HLA-DRB1, IFNAR1, IER2, CTNNB1, CASP4, IRF1, WSB1, VPS35, TIPARP, CXCL2, SH2B3, SRGAP1, MRTFA, NCOA1, CPPED1, SLC2A9, FERMT3, SERF2, CLEC12A, CMIP, GNB1, PTPN12, AFF4, RPL23, VEGFA, LILRB3, HDAC9, RAB10, GASK1B, PTPRE, GNG10, MAP4K4, SIPA1L2, CYSTM1, BAZ2B, TAOK3, PLXDC2, H3-3A, CLIC1, ARAP1, SPG21, IVNS1ABP, GRAMD4, SNX18, PABPC4, RASSF4, SNX10, M6PR, PLIN2, SERINC3, NCF1, DTNBP1, MTMR14, RBKS, MCTP1, DAPP1, CPVL, MARCKS, BNIP3L, LST1, GRK3, MFSD1, TLE3, HLA-DRB5, MCOLN1, KIF13A, PRKACA, CD33, MOB3A, ADA2, IL17RA, TOP1, RABGEF1, NR4A1, NRP1, ATP6V1C1
